Paper: PMC6295155
Gene lists read by software from the paper's tables and supplementary files (Rummagene). Names were converted to human gene symbols, whatever the organism studied; row order is not kept.

Column: NIHMS977247-supplement-Sup_Table_11.xlsx-Allsub2_top100_DE_genes_res1_5-Unnamed_1
Caption: specifically express FOXI1, ASCL3 and CFTR (FDR<10−10, LRT, Fig. 5h, Extended Data Fig. 10j, **Supplementary Table 11**)
Genes (99): MAP1LC3A ATP6V1B1 KCNMA1 SLC25A5 KRT7 TPD52 CFTR CALM2 TMPRSS11E FOXI1 LGALS3 HSPB1 ITPR2 ALDOA TRIM47 APLP2 ATP5MC3 ATP6V1C2 FAM43A PKM SEMA3C NCALD AKR1B1 ARL6IP5 COXFA4 TUBB2B TMEM61 RARRES2 ST14 H1-0 KRT8 HMGB3 HLA-C DHRS7 BPIFA2 LDHB ATP6V1A WLS COX6A1 MARCKSL1 ATP6V0B COX7A2 PTGER3 SEC11C CEL DEFB1 BSND CNN3 ATP6V1F CBR1 HEPACAM2 SDC4 ASCL3 PRDX2 CLCNKA CD24 DMRT2 NDUFB9 FOXP1 KRT18 MGST1 CLCNKB CXCL1 CLNK ATP1B1 IGF1 GADD45G STAP1 SCNN1B COX7B CLDN7 H3-3B SOX4 ATP6AP2 IGFBP5 HLA-B ATP5F1B LDHA PHB1 IL32 ANXA4 ITPRID2 HLA-A ATP1A1 CD9 COX5B ADGRF5 EPCAM IDH2 TPI1 GNAS CHCHD10 COX8A GOLM1 ATP6V1G3 PHLDA1 GAPDH ENO1 TFCP2L1
